Paper: PMC9833825
Gene lists read by software from the paper's tables and supplementary files (Rummagene). Names were converted to human gene symbols, whatever the organism studied; row order is not kept.

Column: elife-82240.nxml--Population
Caption: marks population incorrectly classified as YFP+ (ancestral fluorescence according to flow cytometry). See also **Table 1**  Sequencing and phenotypic analysis of all YFP+IS+ populations evolved in 0.01% galactose (Figure 4D – red triangles).Increase in fluorescence relative to ancestral (anc) phenotype indicated by YFP+ and CFP+. Results shown for day 12 populations unless otherwise noted (d4, d8)A6B1B2C1C9D2D9E10F6F10G1G12
Genes (8): ATP5PF, C9, CENPX, DIO2, F10, PLEKHM1, PRB3, TWF1
